Paper: PMC4080446
Source: Rummagene, which extracts columns of genes from supplementary tables. Genes are given as human symbols even where the study used another organism, and not in the table's order.

Column: 1752-0509-8-S1-S5-S2.xls-Sheet1-Unnamed_1
Caption: of a gold standard to evaluate whether the identified interplay modules were related to T**2**  Additional file 2The PubMed validation for the interplay module genes. This file lists the PubMed literature for the relationship of the genes included in the interplay modules and the T2D or insulin. The first and the second columns are the Entrez IDs and the official symbols for the interplay module genes, respectively. And the last column is the PubMed IDs for the literature that validated the relation of the genes and T2D  Click here for file
Genes (52): FOXM1 BID ACADVL SHMT2 PFKP PAK1 GAPDH CD44 FDFT1 MACF1 PTBP1 POLG EHD4 PPP2R1A SETX NFIC CDC16 MSH6 PNPT1 DDB1 SHC1 STAT3 ATP5F1B HSPA8 KPNA1 AURKA SQSTM1 HSPA5 MYH9 PDK3 SMARCD1 NCOR2 AGPAT1 HIRA TNFAIP2 RAB35 ARAP1 TPX2 GNAS RPL3 RPS3 EEF1A1 SRPK1 PNN PHGDH TNPO1 ATP6V1B2 NPR1 ETFA PKN2 PICALM CTTN
